Gene lists read by software from the paper's tables and supplementary files (Rummagene). Names were converted to human gene symbols, whatever the organism studied; row order is not kept.

Genes (10): HPRT1, SCN10A, SCN11A, SCN1A, SCN2A, SCN3A, SCN4A, SCN5A, SCN8A, SCN9A
Column: 41598_2021_3608_MOESM1_ESM.docx-1-Gene
Caption: We have previously identified a subject who underwent sequencing of the SCN9A gene, encoding NaV**1**  Supplementary Information

Paper: PMC8688473
